Paper: PMC2427040
Source: Rummagene, which extracts columns of genes from supplementary tables. Genes are given as human symbols even where the study used another organism, and not in the table's order.

Column: 1471-2164-9-265-S3.xls-mSNP_candidates-Gene_Name
Caption: the GEO database [29], and processed as described in Methods. The splicing index (SI; [**3**)  Additional file 3Allele-specific splicing candidates inferred from exon array data. Exon-array diagrams. Diagrams illustrating evidence of allele-specific splicing from exon-array data for 1,185 srSNPs are available from   Click here for file
Genes (909): AAAS AADAT ABCB8 ACAD9 ACADM ACADVL ACAT1 ACAT2 ACE ACSS2 ACTG2 ACTN4 ACTR10 ADA ADD1 ADD2 ADH1C ADORA1 ADORA3 ADRM1 AFAP1L2 AGR2 AGTRAP AHSA1 AK1 AK2 AK8 AKAP1 AKR1A1 AKR1C2 AKR1E2 ALDH2 ALDH3A1 ALDH4A1 ALG6 AMD1 ANAPC16 ANLN ANXA1 AP1G2 AP2B1 AP3M2 AP4B1 APEX1 APOBEC3B APOBEC3H ARF1 ARHGAP33 ARHGAP4 ARHGDIB ARHGEF11 ARHGEF19 ARIH2 ARMC10 ARMCX6 ARPC1B ARRB1 ARRB2 ASAH1 ASB2 ASB3 ASCC2 ASNS ASPH ATE1 ATF6 ATG13 ATG16L1 ATG4C ATG4D ATIC ATL2 ATOSB ATP2B4 ATP6V0B ATP6V0E1 ATP6V0E2 ATRAID ATRN AUH AUP1 AURKA B4GALNT1 B4GALT2 BACE1 BAG1 BAG5 BARD1 BAZ1A BCAT2 BCL7A BEX2 BEX3 BID BIN1 BIRC5 BIVM BNIP2 BPGM BRD2 BRDT BRK1 BTBD10 BTF3 BTN2A1 BTN3A1 BUD23 C11orf24 C1QB C1QC C1R C1S C21orf91 C2CD5 CALCRL CALR CALU CAMK2B CAMKK2 CAPN1 CARD19 CASP7 CBR4 CBY1 CCDC90B CCHCR1 CCNB1 CCT2 CCT6A CCT7 CD164 CD27 CD276 CD40 CD47 CD59 CD63 CD83 CDADC1 CDC123 CDC16 CDC25C CDC45 CDH26 CDK5RAP1 CDK5RAP3 CDKN1A CENATAC CENPK CENPM CEP41 CERS4 CERS5 CFLAR CHD1L CHIT1 CHKB CHRAC1 CIAPIN1 CKB CLEC2D CLEC4E CLK3 CLMP CMC2 CMTM3 CNBP CNN2 COL5A1 COL6A2 COMT COPZ1 CORT COX15 COX4I1 COX7A2L CPM CPNE5 CPNE7 CRBN CRCP CRLS1 CRYZ CSAG1 CSE1L CSHL1 CSNK1D CTBP1 CTBS CTNNAL1 CTNNB1 CTNND1 CTPS1 CTRC CTSA CTSB CUTA CWF19L1 CYB561A3 CYBA CYP27B1 CYP2C8 DAD1 DAG1 DAP3 DCAF11 DCBLD2 DCLRE1C DCTN2 DDX18 DDX27 DDX54 DDX56 DDX6 DEAF1 DECR1 DEDD DGCR6 DGCR6L DIABLO DIO2 DKKL1 DMTN DNAJA1 DNAJA3 DNAJA4 DNAJB2 DNAJC12 DNAJC15 DNAL1 DOK2 DOP1A DPEP2 DPH1 DPH2 DPH7 DPM1 DPP4 DPYS DUOX1 DUSP12 DUSP15 DUT EAPP EBAG9 ECD ECM1 EDEM2 EDF1 EDNRA EEF2KMT EFNA1 EHF EI24 EIF3K EIF3M EIPR1 ELAC2 ELAVL4 ELK3 ELOVL1 ELP1 EMG1 EML2 ENO2 EOLA1 EPHA4 EPHX2 EPS8L1 EPSTI1 ERAP2 ETV4 EXOSC8 EYA1 FAM114A2 FAM174C FAM20A FAM3A FAS FASTK FASTKD2 FASTKD4 FAXDC2 FBXL2 FCER2 FCGR3A FCN2 FDFT1 FDPS FERMT2 FES FGF11 FGFR4 FHL3 FHL5 FIBP FIP1L1 FKBP1A FKBP2 FKRP FOXRED1 FRA10AC1 FRG1 FTCD FUT2 G6PC3 GABARAPL1 GABRR1 GADD45G GALC GALNT12 GALNT6 GAS6 GATA2 GATD3 GBP3 GDAP1L1 GFM2 GGCT GIPC1 GLE1 GMPPA GOLGA7 GOLM1 GOSR2 GPD1L GPNMB GPR108 GRB2 GRB7 GSKIP GSTZ1 GTF2A2 GTF2F1 GTF2H3 GUCY1A1 GUK1 GYG1 H2AC6 HACD3 HBG2 HDAC10 HDAC11 HDDC2 HDGF HDHD5 HEMK1 HINFP HLA-DOA HLA-DPB1 HLA-DQA1 HLA-DQB1 HLA-DRB5 HLA-E HMBS HMCES HMGN1 HMOX2 HNRNPDL HNRNPF HNRNPR HOMER2 HPS3 HPS4 HPS5 HSD17B14 HSD3B2 HYI ICE2 IFI44L IFI6 IFNAR2 IFT52 IFT88 IKBKE IL4R IMP4 IMPA2 IMPDH2 INO80C INPP1 INTS13 IP6K1 IP6K2 IPO5 IRAK1 IRF3 IRF9 ITCH ITGB4 ITPA ITPR3 IZUMO4 JMJD1C JUP KAT6A KDELR1 KDELR3 KEAP1 KIAA1191 KIF13A KIF2C KIFC3 KLHL24 KLK2 KNL1 LAIR1 LAMP3 LARGE2 LCA5L LCP1 LCTL LEF1 LETMD1 LGALS1 LGALS3BP LGALS8 LGMN LHX2 LILRA1 LIPT1 LPCAT3 LPIN1 LRRC1 LRRC20 LSM1 LSP1 LSR LSS LUC7L2 LY6H LY6K MACROH2A2 MADD MAGED2 MANBA MAPK13 MAPRE1 MATK MATR3 MBD1 MBIP MCM2 MDFI MDH2 MDK MECR MED22 MEST METTL13 MFF MFN2 MFNG MIA2 MICA MICOS13 MIS12 MKNK1 MLC1 MLF1 MLH1 MLST8 MMADHC MMP8 MOCS1 MORF4L2 MPHOSPH10 MPP4 MPRIP MPST MRPL18 MRPL4 MRPL48 MRPL52 MRPS2 MRPS33 MRPS9 MS4A3 MS4A6A MSH6 MSLN MTCH1 MTCH2 MTG2 MTMR2 MTRF1 MXI1 MYC MYCT1 MYH2 MYOM2 NAAA NACA NAP1L1 NASP NAT2 NCAPH NCF1 NCOA5 NDRG2 NDUFA3 NDUFS2 NDUFS7 NDUFS8 NDUFV1 NFIC NHERF1 NINJ1 NIPA2 NLN NLRX1 NMNAT3 NMRAL1 NNMT NNT NOL3 NOLC1 NOP53 NOP58 NPEPPS NPFFR2 NPL NPLOC4 NR1H2 NR4A1 NSMCE1 NSUN4 NT5C NT5C2 NT5M NTAN1 NUBP2 NUDT1 NUF2 NUP205 NUP35 NUP54 NUP58 NUP62 NUP88 NUP98 NVL OAS1 OCIAD1 ODC1 ODR4 OGG1 OPTN ORC4 OS9 OSTF1 P2RX4 P3H2 P4HA1 PABPC1L PACSIN2 PAFAH2 PAQR4 PASK PAX3 PCBP4 PDCD2 PDE4DIP PDGFRA PDHX PDIA4 PECAM1 PEX11G PEX19 PFDN1 PFKM PFN2 PFN4 PGAP3 PGD PGF PGM2L1 PHF1 PHF7 PHIP PHLDB1 PHYHD1 PIGP PIGQ PIGT PIK3R5 PILRB PISD PKMYT1 PKP3 PLA2G12A PLA2G4B PLAUR PLCD3 PLD3 PLEKHA1 PLGRKT PLIN2 PLPP4 PLS1 PMF1 PMM2 POFUT3 POLDIP3 POLR1E POLR2E POLR2H POMZP3 PON2 POPDC1 POPDC2 PPIH PPP1R12A PPP2R5A PRAME PRDX1 PRDX5 PREP PRKACA PRKACB PRKAG1 PRKCSH PRKRIP1 PRODH PRPF31 PRPSAP2 PRUNE1 PRXL2A PSG11 PSG4 PSG5 PSMA4 PSMA7 PSMC4 PSME1 PSTK PTER PTGDS PTGS1 PTK6 PTPA PTPRC PTPRS PTTG1IP PUDP PUS1 PXN PZP QDPR QPCT QRSL1 RAB5A RABEPK RABGGTB RABL6 RAD50 RAD51 RALB RAMP1 RANGAP1 RBM23 RBM3 RDH13 RER1 RFXANK RGCC RGL3 RGS19 RHBDF2 RHOA RHOC RHOH RHOT2 RNASE1 RNF126 RNF135 RNF14 RNF166 RNF167 RNH1 RNPEP ROBO3 RPAP1 RPL18 RPL38 RRBP1 RRP36 RRP7A RTCA RTKN RTN3 RWDD2B RWDD3 SAA1 SACK1A SAE1 SAP18 SAXO6 SCRN2 SDHAF3 SDR39U1 SEC16A SEC22C SEC23B SEC23IP SEC24C SEC31A SELENOH SEMG1 SERF2 SERPINA5 SERPINF2 SERPING1 SERPINH1 SESTD1 SFT2D1 SFXN1 SFXN4 SGSM3 SH2D3C SHISA5 SHKBP1 SHMT2 SIGLEC6 SIGLEC9 SIGMAR1 SIRT3 SKA3 SKP1 SKP2 SLAMF8 SLBP SLC15A4 SLC16A5 SLC25A19 SLC25A29 SLC25A32 SLC25A4 SLC29A1 SLC30A9 SLC37A2 SLC39A1 SLC39A6 SLC3A2 SLC44A2 SLC44A4 SLC4A2 SLC66A3 SLC67A1 SLC9A8 SLCO2A1 SMAD7 SMARCC2 SMG7 SNAP23 SNAP25 SNCG SNRNP27 SNRPA SNX19 SORBS3 SORD SPATA9 SPP1 SRP9 SRSF2 ST3GAL4 STAMBP STK10 STK36 STRA6 STRADA STRN3 STUB1 STX10 SUMF2 SUN1 SUN5 SUPT5H SV2A SYK SYNGR1 SYNJ2BP SYT8 SYTL1 TADA3 TAF6 TAF8 TAPBP TARBP2 TBC1D1 TBC1D17 TBC1D25 TBL2 TCERG1 TCF7 TCP11 TDG TEX261 TEX9 TFAM TFEB THAP9 THUMPD3 TIGAR TIMM9 TIMP1 TLE6 TM2D2 TM7SF3 TMBIM1 TMC6 TMED10 TMEM11 TMEM230 TMEM50B TNFRSF1A TNFRSF6B TNFSF13 TNNT1 TNNT3 TNPO2 TOGARAM1 TOP3B TP53BP1 TP53I11 TPM2 TREX1 TREX2 TRIB3 TRIM39 TRIM45 TRIM65 TRMT11 TRMT2B TSC22D1 TSEN54 TSPAN1 TSSC4 TST TTBK2 TTC4 TTC8 TTLL3 TUBG2 TULP3 TXN U2AF1L4 UBA2 UBASH3A UBE2D3 UBE2I UBE2J1 UBE2V1 UBL7 UIMC1 UMOD UPP1 UQCRC2 UQCRH UROD USE1 USP8 VAT1 VBP1 VEZT VHL VIPR2 WARS1 WDFY3 WDR18 WDR37 YEATS4 YIF1A YME1L1 YPEL5 YWHAB YWHAE ZBTB43 ZC3HC1 ZCCHC17 ZFAND4 ZFYVE16 ZIK1 ZMYM2 ZNF134 ZNF141 ZNF184 ZNF212 ZNF227 ZNF283 ZNF317 ZNF331 ZNF333 ZNF419 ZNF468 ZNF488 ZNF532 ZNF606 ZNF611 ZNF613 ZNF615 ZNF638 ZNF76 ZNF93 ZSCAN21 ZSCAN26 ZSWIM1 ZWINT

Column: 1471-2164-9-265.nxml--Gene
Caption: identified we were able to find published research articles confirming the same event (Table **2**)  A subset of the previously reported allele-specific splice isoforms detected in this studyCD45COL5A1ETV4GABRR1ITPAMUC1OAS1PMM2RBM23UROD
Genes (10): COL5A1 ETV4 GABRR1 ITPA MUC1 OAS1 PMM2 PTPRC RBM23 UROD
